Paper: PMC10695880
Gene lists read by software from the paper's tables and supplementary files (Rummagene). Names were converted to human gene symbols, whatever the organism studied; row order is not kept.

Column: 10434_2023_14394_MOESM1_ESM.docx-0-Gene
Caption: Genes with PGVs were grouped according to overall (absolute) risk of any cancer (Table **S1**)  Supplementary file1 (DOCX 14 KB)
Genes (11): NF1 BRCA2 FANCC RAD51C PALB2 CHEK2 ATM RAD50 BRCA1 PMS2 BARD1
